Paper: PMC11946508
Gene lists read by software from the paper's tables and supplementary files (Rummagene). Names were converted to human gene symbols, whatever the organism studied; row order is not kept.

Column: mmc3.xlsx-Motif_down-ID
Genes (49): CTCF, E2F1, E2F6, E2F7, EGR1, EGR2, EHF, ESRRB, ETS2, FOXJ2, FOXJ3, FOXL2, HNF1A, HNF1B, HNF4G, IRF1, KLF1, KLF15, KLF3, KLF4, KLF5, KLF6, LYL1, MAZ, NFE2, NR1H3, NR1H4, NR2C2, NR2E3, NR4A2, NR5A2, NRF1, PRDM5, PRRX2, RARA, RFX2, RXRA, RXRG, SP1, SP2, SP3, SP4, SP5, STAT1, STAT2, TAF1, TFE3, USF2, WT1
